Gene lists read by software from the paper's tables and supplementary files (Rummagene). Names were converted to human gene symbols, whatever the organism studied; row order is not kept.

Genes (41): ABTB3, ACBD5, AGTR1, AHSA1, AIMP2, ANKRD9, AOX1, AZIN1, BAK1, CCT3, CDT1, CTSV, DGAT2, DHDDS, DLST, DOT1L, DYNLL2, EEPD1, FAHD1, FBXO8, GCG, GRAMD2A, HSPA5, ICA1, IFNAR1, IP6K2, MAGI1, MST1R, NHP2, PCMTD1, PDK4, PLEKHH2, PSME4, PTP4A3, SETD7, ST13, TCP11L2, TOE1, UHRF2, ULK3, ZNF217
Column: 1471-2164-13-441-S2.xls-additional_file_2-Gene_Symbol
Caption: the majority of which overlapped with the response to fasting (Table 3; Additional file **2**)  Additional file 2Differentially expressed genes for insulin neutralized vs. fed chickens. Probe ID, gene symbol, gene title and fold change are provided  Click here for file

Genes (669): AACS, ABCA8, ABCC5, ABCD2, ABHD5, ABITRAM, ABLIM1, ABTB1, ABTB3, ACACA, ACACB, ACAT2, ACBD5, ACLY, ACOX1, ACSF2, ACSL4, ACTA1, ACTR3B, ACVR1C, ADA, ADAMTS1, ADAMTS15, ADGRA1, ADGRF5, ADGRG1, ADGRL4, ADORA1, AFAP1, AGPAT4, AGTR1, AKAP7, AKAP8L, AKAP9, AKR1A1, ALDH18A1, ALDH9A1, ALG5, ANKRD9, AOX1, APCDD1, APOA1, APOBEC2, APPL2, APTX, AQP9, ARHGAP12, ARHGAP24, ARHGAP25, ARHGAP42, ARHGEF6, ARID4A, ARIH1, ARL2BP, ARL5B, ARMC7, ARRDC2, ASPH, ASPHD2, ATAD1, ATF3, ATG2B, ATOH8, ATOSA, ATP10A, ATP2A2, ATP2B4, ATP6V0A1, B4GALT7, BAMBI, BAZ1B, BAZ2B, BBS2, BCAT1, BCL2, BCL9, BDH1, BIRC2, BKGD, BLTP1, BLVRA, BMAL1, BMP2, BMPR2, BNIP3, BOC, BORCS6, BRD1, BTBD8, BTG2, C1QTNF2, C21orf91, C6orf62, C6orf89, CAAP1, CAB39L, CACYBP, CADM2, CAMK1G, CASTOR2, CAT, CBLB, CCDC167, CCDC82, CCN1, CCN2, CCND1, CD38, CDC34, CDC42EP4, CDK2AP1, CDS2, CDT1, CEBPA, CENPP, CENPV, CEP57L1, CEPT1, CERCAM, CERS6, CERT1, CETP, CFLAR, CH25H, CHD7, CHIC2, CHPF, CHTF18, CITED4, CLASP1, CNKSR1, CNKSR3, CNR1, CNST, COBL, COQ10B, COQ8A, CPNE8, CPSF4, CPT1A, CREBL2, CREBRF, CREM, CRK, CROT, CRY2, CTDSPL, CTSV, CXCR4, CYBC1, CYP3A7, CYP4V2, CYRIA, CYTIP, DAB2IP, DCAF17, DCX, DDHD1, DDR2, DENND4A, DGAT2, DGKD, DHCR7, DHDDS, DHRS7, DIPK1B, DISP1, DLST, DNAJA1, DNAJB4, DNAJB6, DNAJC9, DOCK9, DOLK, DOT1L, DSE, DUSP16, DUSP5, DVL1, DYNLL2, E2F1, EAF2, EED, EEPD1, EFNB1, EGLN1, EGR1, EHBP1, ELOVL6, ELOVL7, EMX2, EN1, ENC1, EPHA3, EPHB3, ERG28, ERRFI1, ESRRG, ETNPPL, EVA1C, F5, FAAH, FABP6, FADS1, FAHD1, FAM107B, FAM120A, FAM135A, FAM184A, FAM20B, FANCG, FBXL3, FBXO25, FBXO32, FBXO48, FBXO8, FDFT1, FDPS, FERMT2, FGF18, FGFR3, FGFRL1, FIGNL1, FIP1L1, FKBP5, FNBP1, FNBP1L, FOCAD, FST, FZD2, FZD6, FZD7, FZD8, FZD9, GALNT11, GALNT18, GATD1, GCLC, GFPT2, GFUS, GGCT, GINS1, GJB1, GK, GLDC, GLTP, GNAI1, GNAZ, GNPNAT1, GNPTAB, GOLM1, GOT1, GPCPD1, GPR146, GPR157, GRAMD1B, GRAMD2A, GREB1L, GTF2H1, HABP4, HAS2, HBP1, HECTD1, HECTD2, HERC4, HHIPL1, HIC1, HK1, HMOX2, HNRNPA0, HOPX, HOXC9, HPGD, HPS4, HS6ST1, HS6ST2, HSD17B7, HSPA5, HYAL2, ICA1, ID1, IDH1, IDI1, IFNAR1, IFRD1, IFT22, IGFBP4, IGSF6, IL10RB, IL15, IL33R, ILDR2, IMMT, INTS6, INTS6L, IP6K2, IPO5, ITGA1, ITPA, ITPR1, IVD, JARID2, KBTBD8, KCNE4, KCTD1, KDM6A, KDSR, KIF21A, KIF3A, KLF1, KLF11, KLHDC1, KMT2C, KSR1, LAMA2, LATS2, LBH, LDHA, LDLR, LFNG, LIMD1, LMO4, LNPEP, LPIN1, LRCH2, LRIG3, LRP12, LRRC32, LRRC59, LSS, LY75, MAB21L1, MADD, MAFF, MAP1LC3A, MAP3K5, MAPK6, MCF2L, MCL1, MCM2, MCM3, MCM5, MCM6, MCUR1, ME1, MED13L, MEMO1, MEOX2, MET, METRNL, MGAT3, MGRN1, MIA3, MICALL2, MID1, MIMS2, MOCS2, MPP1, MPST, MRPL38, MSMO1, MST1R, MT3, MT4, MUSTN1, MYC, MYH10, MYO9A, NAB1, NACA, NACC2, NADK, NAMPT, NAPB, NARF, NCBP3, NCF2, NCOR1, NDEL1, NDUFAF2, NEDD9, NFIX, NHP2, NKIRAS1, NOCT, NOL7, NOTCH2, NOTUM, NPL, NR1D2, NR1H3, NRIP1, NSDHL, NSMAF, NUDT12, NUDT2, NXPH2, OAZ2, OLFM1, OLFM3, OLFML2B, ORAI2, ORC6, OSER1, OTUD3, P2RX5, PALM2AKAP2, PANK1, PANK3, PAPSS2, PAQR5, PARD3B, PARP11, PARVG, PBX3, PCMTD1, PCSK5, PCYT2, PDCD6IP, PDE3B, PDE4B, PDE6D, PDE7B, PDE8A, PDGFB, PDK4, PDRG1, PDSS1, PEX10, PGK1, PHACTR1, PHACTR4, PHAF1, PHF2, PHKA1, PHLDA2, PIGL, PIK3CB, PIK3IP1, PIK3R1, PITX2, PLAAT1, PLCB1, PLCD1, PLEKHG1, PLEKHH2, PLIN2, PLPBP, PLPP1, PLPP3, PMEPA1, PMP22, PNPLA8, POFUT3, POMK, POP5, POPDC1, POR, PPARG, PPDPFL, PPFIA1, PPP1R3C, PRCP, PRELID3A, PREX2, PRKAG2, PRKCB, PRNP, PRR5, PRRG1, PRRX1, PRRX2, PRXL2A, PSME4, PTGER3, PTGR1, PTK2, PTMS, PTP4A1, PTP4A3, PTPMT1, PTPN2, PXDC1, PXMP4, PYCR2, R3HCC1, RAB31, RAB9B, RABGEF1, RABIF, RAD51, RALGAPA1, RANBP10, RANBP9, RAPH1, RASD1, RASD2, RASGRP3, RB1CC1, RBM45, RCAN1, RDH12, REEP3, RET, RFK, RGMB, RGS1, RGS3, RGS4, RIC3, RIOK3, RMC1, RNF103, RNF111, RNF139, RNF149, RNF19A, RNF217, ROR1, RPL18A, RPUSD1, RRBP1, RRM2, RRM2B, RRP1B, RTN4R, RUNX2, SACS, SAMD4A, SCAMP2, SCAMP4, SCLY, SDC1, SEMA4B, SEPHS1, SERHL2, SESN1, SESTD1, SFXN2, SGK1, SGPL1, SH3BP5, SH3KBP1, SH3PXD2A, SHROOM3, SIDT2, SIK1, SIK3, SINHCAF, SIRT5, SLA, SLC15A1, SLC16A10, SLC24A2, SLC25A15, SLC25A25, SLC25A36, SLC25A39, SLC26A5, SLC2A10, SLC30A1, SLC35F1, SLC38A2, SLC6A6, SLC6A9, SLC7A3, SLK, SMAD6, SMURF2, SNAI2, SNX10, SNX17, SNX9, SOAT1, SOX5, SPAG1, SPART, SQLE, SQSTM1, SRD5A3, SREBF2, SRGAP3, SRPK2, ST7, STARD4, STRN3, SUCLG1, SUZ12, SVIL, SWAP70, SYBU, TANC2, TATDN1, TBC1D15, TBC1D4, TBL1XR1, TCF15, TCF3, TCIM, TCP11L2, TDP2, TDRD3, TGM2, TIMM22, TIPE1, TKT, TLR4, TMCC3, TMCO4, TMEM135, TMEM150A, TMEM164, TMEM255A, TMEM267, TMTC1, TNFRSF6B, TNKS, TPRN, TPTE2, TRAF6, TRAPPC3, TRIB2, TRPV2, TSPAN18, TTC3, TUBA1C, TUBB6, TUBD1, TWIST2, UBE2G2, UBE2N, UBE3C, UGCG, UHRF2, UNG, UPP2, UROD, USP12, USP25, USP44, USP47, UVRAG, VAPA, VCAN, VSNL1, WASHC3, WASL, WDR26, WDR86, WNT11, WNT2B, WWC3, WWP1, XKRX, XPA, YAF2, YIPF5, YPEL1, ZBTB16, ZC3H12C, ZEB2, ZFAND5, ZFYVE1, ZFYVE21, ZNF217, ZNF250, ZNF503, ZNF512B, ZNHIT6
Column: 1471-2164-13-441-S1.xls-Additional_file_1_xls-Gene_Symbol
Caption: Expression levels of a total of 20**1**  Additional file 1Differentially expressed genes for fasted vs. fed chickens with fold change > |1.5|. Probe ID, gene symbol, gene title and fold change are provided  Click here for file

Genes (29): ABTB3, ACBD5, AGTR1, ANKRD9, AOX1, CDT1, CTSV, DGAT2, DHDDS, DLST, DOT1L, DYNLL2, EEPD1, FAHD1, FBXO8, GRAMD2A, HSPA5, ICA1, IFNAR1, IP6K2, MST1R, NHP2, PCMTD1, PDK4, PLEKHH2, PSME4, PTP4A3, UHRF2, ZNF217
Column: 1471-2164-13-441.nxml--Gene_symbol
Caption: genes (four up-regulated and nine down-regulated) were differentially expressed only with insulin neutralization (Table **4**)  Unique effects of insulin neutralization on differential gene expressionGene symbolLOC425670BAK1CCT3SETD7ST13AHSA1TOE1AZIN1

Genes (5): GCG, LSM14A, MAGI1, SEPTIN10, TCP11L2
Column: 1471-2164-13-441.nxml--Up-regulated_genes

Genes (7): AHSA1, AZIN1, BAK1, CCT3, SETD7, ST13, TOE1
Column: 1471-2164-13-441.nxml--Unnamed_3

Paper: PMC3503602
